Paper: PMC9842573
Gene lists read by software from the paper's tables and supplementary files (Rummagene). Names were converted to human gene symbols, whatever the organism studied; row order is not kept.

Column: 467_2022_Article_5606.nxml--Unnamed_1
Caption: syndrome (BS) is further classified into types I–V based on underlying genetic diagnosis (Table **3**)  Differentiating hypokalaemic metabolic alkalosis with normo/hypotensionGeneSLC12A1KCNJ1CLCNKBHypomagnesaemia, can have normocalciuria and phenocopy Gitelman SyndromeBSNDHypomagnesaemia, sensorineural deafnessCLCNKAMAGED2SLC12A3MT-TFHyomagnasaemia, hypocalciuriaRRAGDKCNJ10CLDN10
Genes (10): KCNJ1 KCNJ10 CLDN10 SLC12A3 CLCNKB MAGED2 SLC12A1 CLCNKA RRAGD BSND
